Paper: PMC5920960
Gene lists read by software from the paper's tables and supplementary files (Rummagene). Names were converted to human gene symbols, whatever the organism studied; row order is not kept.

Column: ol-15-05-6791.nxml--Marker
Genes (5): ALCAM, CD44, IL6R, PROM1, TFF2
